Paper: PMC11800420
Gene lists read by software from the paper's tables and supplementary files (Rummagene). Names were converted to human gene symbols, whatever the organism studied; row order is not kept.

Column: 12967_2025_6163_MOESM1_ESM.docx-0-Gene
Genes (5): PECAM1, HSPA1A, SDHB, FDX1, MT2A
